Paper: PMC3115747
Source: Rummagene, which extracts columns of genes from supplementary tables. Genes are given as human symbols even where the study used another organism, and not in the table's order.

Column: mv-v17-1508.nxml--Gene
Caption: genes were referred to a previous publication [23] with modification for a few primers (**Table 1**)  Primers used to amplify the coding and adjacent regions of the 6 genesCRYAACRYGCCRYGDGJA8CRYBB1CRYBA4
Genes (6): CRYAA, CRYBA4, CRYBB1, CRYGC, CRYGD, GJA8
